Gene lists read by software from the paper's tables and supplementary files (Rummagene). Names were converted to human gene symbols, whatever the organism studied; row order is not kept.

Genes (30): ISG15 CXCL1 COXFA4L3 SOD2 ZRSR2 MALT1 FZD5 IFI44 IFITM1 NFKB2 PLSCR1 DDAH1 CLEC3B LRWD1 MX1 AKT3 IRF7 UVSSA DUSP6 LMNB1 TFPI RELB GPATCH2L IFI35 IFI30 UBE2B ZNF208 SAA1 SRPRA HIRA
Column: nihms337196.nxml--Genes
Caption: was increased by ≥ 2-fold and have known or predicted function were INF-inducible genes (**Table 1**)  Genes with 2-fold or higher increased expression as a result of SULF2 knockdownKIAA1530C14orf118X58747ZRSR2A_24_P731000UBE2BIFI6 (G1P3)IFI27 (ISG12)ISG15ZNF208HIRACLEC3BMX1MALT1CXCL1IFI44LMNB1LRWD1IFIT1 (ISG56)DLSTPTFPISRPRSOD2RELBIRF7BE672039DUSP6NFKB2A_32_P140501FZD5SAA1DDAH1IFI35C15orf48AKT3PLSCR1IFI30IFITM1

Paper: PMC3307938
